Paper: PMC6131478
Gene lists read by software from the paper's tables and supplementary files (Rummagene). Names were converted to human gene symbols, whatever the organism studied; row order is not kept.

Column: Table_1.XLS-Sheet1-Oncotype_DX
Caption: genes/proteins, some of them are shared between different signatures (Table 2 and Supplementary Table **1**)  List of all genes/proteins present in each molecular signature. [NB, MammaPrint 70 gene signature list was obtained from Tian et al. (60)–genes in duplicate were removed, namely when different probes mapped to the same gene]  Click here for additional data file
Genes (17): BIRC5, GRB7, CD68, PGR, MYBL2, BCL2, BAG1, GAPDH, MMP11, SCUBE2, ERBB2, CCNB1, ACTB, GSTM1, AURKA, ESR1, CTSV

Column: Table_1.XLS-Sheet1-Mammaprint
Genes (62): FGF18, MS4A7, RAB6B, MSANTD3, MMP9, GMPS, ESM1, EGLN1, SCUBE2, TMEM74B, NUSAP1, ORC6, NMU, CMC2, KDM7A, RTN4RL1, TSPYL5, ECT2, CCNE2, CCN4, MELK, ZNF385B, QSOX2, PRC1, RECQL5, IGFBP5, EXT1, DTL, MCM6, OXCT1, GPR180, PALM2AKAP2, RFC4, SERF1A, PLAAT1, AP2B1, CDCA7, LIN9, ECI2, ADGRG6, FLT1, CENPA, DCK, RUNDC1, EBF4, SLC2A3, LPCAT1, DHX58, RASSF7, PITRM1, MTDH, GNAZ, CDC42BPA, GSTM3, COL4A2, ALDH4A1, STK32B, DIAPH3, BBC3, TGFB3, NDC80, UCHL5

Column: Table_1.XLS-Sheet1-Prosigna_PAM50
Genes (50): UBE2C, NAT1, MMP11, KRT14, ERBB2, KIF2C, RRM2, MYBL2, MYC, SFRP1, GRB7, MKI67, CEP55, MIA, FOXC1, CDH3, ORC6, CXXC5, TYMS, BIRC5, MLPH, CCNE1, EXO1, ANLN, UBE2T, FGFR4, EGFR, ESR1, MELK, GPR160, CCNB1, CDC6, CENPF, TMEM45B, NUF2, FOXA1, PHGDH, BCL2, BAG1, MDM2, PGR, SLC39A6, ACTR3B, PTTG1, MAPT, KRT17, CDC20, BLVRA, NDC80, KRT5

Column: Table_1.XLS-Sheet1-EndoPredict
Genes (12): STC2, RPL37A, UBE2C, CALM2, HBB, IL6ST, RBBP8, MGP, AZGP1, OAZ1, DHCR7, BIRC5

Column: Table_1.XLS-Sheet1-BCI
Genes (7): HOXB13, RACGAP1, CENPA, BUB1B, IL17RB, NEK2, RRM2

Column: Table_1.XLS-Sheet1-Mammostrat
Genes (5): SLC7A5, CEACAM5, TP53, TRMT2A, NDRG1

Column: Table_1.XLS-Sheet4-figure
Genes (61): SCUBE2, EXT1, DIAPH3, AP2B1, MS4A7, KDM7A, CMC2, CENPA, GPR180, PRC1, PLAAT1, LIN9, MMP9, PALM2AKAP2, GMPS, FGF18, NDC80, OXCT1, CDC42BPA, ECI2, MTDH, RAB6B, SERF1A, LPCAT1, CCN4, DHX58, CCNE2, TGFB3, BBC3, RFC4, FLT1, NMU, RUNDC1, CDCA7, ECT2, EBF4, MSANTD3, IGFBP5, TSPYL5, PITRM1, EGLN1, ORC6, MELK, RASSF7, STK32B, SLC2A3, DCK, ADGRG6, ESM1, QSOX2, GSTM3, ZNF385B, RTN4RL1, RECQL5, TMEM74B, NUSAP1, MCM6, GNAZ, UCHL5, DTL, COL4A2

Column: Table_1.XLS-Sheet4-vant_veer
Genes (38): GMPS, BBC3, PALM2AKAP2, CCN4, CENPA, RAB6B, MS4A7, ORC6, MCM6, PRC1, GSTM3, STK32B, DCK, TMEFF1, FGF18, NDC80, TGFB3, ECT2, OXCT1, CCNE2, EXT1, COL4A2, IGFBP5, CMC2, UCHL5, DTL, AP2B1, GNAZ, ECI2, FLT1, CDC42BPA, NMU, MMP9, SCUBE2, RFC4, SLC2A3, ESM1, SERF1A
